Paper: PMC9277062
Gene lists read by software from the paper's tables and supplementary files (Rummagene). Names were converted to human gene symbols, whatever the organism studied; row order is not kept.

Column: DataSheet2.xlsx-Table_S3-Supplementary_Table_3_Summary_of_52_recognized_pyroptosis-related_genes
Caption: Click here for additional data file
Genes (52): AIM2, BAK1, BAX, CASP1, CASP3, CASP4, CASP5, CASP6, CASP8, CASP9, CHMP2A, CHMP2B, CHMP3, CHMP4A, CHMP4B, CHMP4C, CHMP6, CHMP7, CYCS, ELANE, GPX4, GSDMA, GSDMB, GSDMC, GSDMD, GSDME, GZMA, GZMB, HMGB1, IL18, IL1A, IL1B, IL6, IRF1, IRF2, NLRC4, NLRP1, NLRP2, NLRP3, NLRP6, NLRP7, NOD1, NOD2, PJVK, PLCG1, PRKACA, PYCARD, SCAF11, TIRAP, TNF, TP53, TP63

Column: DataSheet2.xlsx-Table_S4-Supplementary_Table_4_The_prognostic_values_of_19_DEPRGs_in_patients_with_ccRCC
Caption: Click here for additional data file
Genes (19): AIM2, BAX, CASP1, CASP4, CASP5, ELANE, GSDMA, GSDMC, GZMA, GZMB, IRF1, NLRC4, NLRP2, NLRP3, NLRP6, NLRP7, NOD2, PYCARD, TP63
